Gene lists read by software from the paper's tables and supplementary files (Rummagene). Names were converted to human gene symbols, whatever the organism studied; row order is not kept.

Genes (215): GNPDA2, CABIN1, DMXL1, CTAGE1, CXCL12, MAP9, LIPG, ARHGAP26, ZPR1, SIPA1, APOE, MMP24, SRFBP1, SPECC1L, CELSR2, NOS3, EIF2B2, PRIM2, MORF4L1, NGF, ZNF827, CPLX4, NCOA6, CXCR4, ZEB2, SLC2A12, HHIPL1, KLF4, FLT1, PREX1, OSM, ELL, MC4R, CFTR, ATXN2, SERPINA1, FHL3, ITGA1, PNPLA3, SAP130, CCDC30, NAT2, WT1, FES, COL4A1, ACVRL1, ZC3HC1, HHAT, HDGFL1, SERPINH1, DYNLRB2, ZHX3, GPSM1, SLC18A1, LPL, GUCY1A1, PHACTR1, MYO9B, EDNRA, SWAP70, WIPI1, LIPA, ANKRD55, KDF1, ZKSCAN1, COG5, MCL1, RSPH6A, FN1, PRDM16, TSPAN14, ACVR2A, BMP1, WDR87, PAWR, SEMA3C, MYH11, TMEM41B, ARHGEF12, DAB2IP, SGCD, TRIM5, SMG6, TCF21, PDE1C, BLTP3A, ZNF335, LPA, SHROOM3, N4BP2L2, IL6R, AAK1, BCAS3, HTRA1, PLPP3, GIGYF2, DOCK5, SCUBE1, VEGFA, UNC13D, CAVIN1, FGD5, SMAD7, FIGN, HBS1L, LIPC, ARHGAP15, PCSK9, TNS1, FOXC1, ATP1B3, CNNM2, CDC123, MAP3K1, RRBP1, PIP4K2B, FGF1, CETP, KCNK5, TFAP2B, SYN3, IGF2BP1, PTK7, LAMB2, FGD6, XPO6, GEM, LNX1, PRKCE, TRIB1, TIMP2, PECAM1, GOSR2, PALLD, MAP1S, DOCK9, SLC22A2, KAT2A, ADAMTS7, FGF5, CDK8, AFAP1L2, RAC1, ATP2B1, VPS11, SMAD3, MRAS, PPP2R3A, MMP13, HMGCR, MACC1, MIA3, PLCE1, DHX38, FHL5, FBN2, DOCK8, HNF1A, PDE1A, KIAA0040, ACER2, R3HCC1L, CFAP161, ARHGAP21, TBX3, SKI, ANKRD13B, PLCG2, PLEKHG1, PLG, CCM2, CMIP, HDAC9, DNAH10, ARVCF, STN1, MAD1L1, BSND, MTAP, ABCG8, ITIH4, MAD2L1, COL4A2, REST, NBEAL1, OTUD7B, ZNF831, MICA, ABO, GP2, ARHGAP42, MECOM, NME7, SCARB1, SLC22A1, ABHD2, EXOC3L2, TGFB1, RGL3, FER, LDLR, PID1, ANGPTL4, UMPS, TENT5A, CDH13, SREBF1, TCF7L2, B9D2, CFDP1, FDX1, JCAD, TBX20, ST3GAL4, APOB
Column: giag084_supplemental_file.docx-1-Nearest_gene

Genes (20): RRBP1, APOE, PECAM1, PHACTR1, TCF21, SMAD7, HHIPL1, FGD6, SERPINA1, CNNM2, PRDM16, FGF5, IL6R, LDLR, ABHD2, LPA, TNS1, CFDP1, MAP1S, COL4A1
Column: giag084_supplemental_file.docx-2-Gene_name

Paper: PMC13543311
